Paper: PMC4238845
Source: Rummagene, which extracts columns of genes from supplementary tables. Genes are given as human symbols even where the study used another organism, and not in the table's order.

Column: JVIM-28-0871-s001.docx-0-GENE
Caption: Table S1. Unique homozygous coding variants. Table S2. Alignment of amino acids sequences in KCNJ10 orthologs predicted by 20 codons either side of canine KCNJ10:p.209I  Click here for additional data file
Genes (19): MSH4, NHSL2, ZAP70, CARS1, KPNA7, KCNH7, EYS, TARBP2, CA9, NR2F1, ZNF623, IHH, FBXO41, TLX1, CFAP45, ZNF81, KCNJ10, FBXL20, SMAD7
